Gene lists read by software from the paper's tables and supplementary files (Rummagene). Names were converted to human gene symbols, whatever the organism studied; row order is not kept.

Genes (15): GIMAP6 TLR4 CD8A MECP2 LTF HSPB8 CD5 FAS DBH TREM1 IRAK4 ATP1A1 HSBP1 TLR6 CXCL5
Column: pone.0206154.s007.xlsx-Sheet1-Unnamed_4
Caption: genes and 2 potential target genes associated with heat tolerance genes as mentioned in **S5 Table**  Target Effect in addition to other putative target genes in Taurine and indicine.(XLSX)  Click here for additional data file

Paper: PMC6203363
